Paper: PMC10960143
Source: Rummagene, which extracts columns of genes from supplementary tables. Genes are given as human symbols even where the study used another organism, and not in the table's order.

Column: mmc1.pdf-0-Gene
Genes (25): ATXN1, THAP11, FXN, TBP, PABPN1, ATXN10, SAMD12, TNRC6A, BEAN1, MARCHF6, ATXN2, YEATS2, CACNA1A, DAB1, RFC1, RAPGEF2, NOP56, PPP2R2B, ATXN7, DMPK, STARD7, ATN1, GLS, ATXN3, FGF14
